Paper: PMC5782384
Source: Rummagene, which extracts columns of genes from supplementary tables. Genes are given as human symbols even where the study used another organism, and not in the table's order.

Column: 12864_2018_Article_4441.nxml--Gene_name
Caption: and gene eQTL, we searched for candidates for body mass at different ages (Table **2**)  Candidate genes from expression quantitative trait locus mappingYEATS4OSBPL8TRAK1CEP55PIP4K2B
Genes (5): CEP55 OSBPL8 PIP4K2B TRAK1 YEATS4
